Paper: PMC11874185
Source: Rummagene, which extracts columns of genes from supplementary tables. Genes are given as human symbols even where the study used another organism, and not in the table's order.

Column: MNFR-69-e202400606-s001.docx-0-Homo_sapiens
Genes (8): ATG4B, SQSTM1, MAP1LC3B, GAPDH, ULK1, ATG7, PIK3C3, EGR1
